Paper: PMC12481409
Source: Rummagene, which extracts columns of genes from supplementary tables. Genes are given as human symbols even where the study used another organism, and not in the table's order.

Column: jitc-13-9-s001.docx-2-Target_gene
Genes (6): VEGFA CD274 ARG1 PDCD1LG2 CCL2 HMBS
